Paper: PMC5482134
Source: Rummagene, which extracts columns of genes from supplementary tables. Genes are given as human symbols even where the study used another organism, and not in the table's order.

Column: mmr-16-01-0215.nxml--Unnamed_2
Caption: in cytoplasm, mitochondria and nucleus. The detailed information of subcellular localization is listed in **Table I**  Proteins identified by mass spectrometryGene namePHBPRPF38AB3GALNT1ANXA5CANB1SOD2ATP6V1G1UQCRC1NDUFB10PRDX3
Genes (9): PRPF38A PRDX3 ANXA5 UQCRC1 B3GALNT1 ATP6V1G1 SOD2 NDUFB10 PHB1
